Paper: PMC10746953
Gene lists read by software from the paper's tables and supplementary files (Rummagene). Names were converted to human gene symbols, whatever the organism studied; row order is not kept.

Column: JCMM-27-4155-s003.xlsx-overlaping_genes_in_atheroscler-TNF
Caption: to atherosclerosis were obtained by overlapping the information from CtdBbase, DisGeNet and Phenopedia (Figure **S1**)  Data S1  Click here for additional data file
Genes (651): ABCA1, ABCA4, ABCB6, ABCC1, ABCC8, ABCG1, ABCG2, ABCG5, ABCG8, ABO, ACAT1, ACE, ACP1, ACTB, ADA, ADAM10, ADAM17, ADAM33, ADAM8, ADAMTS13, ADAMTS7, ADD1, ADIPOQ, ADIPOR1, ADIPOR2, ADRA2B, ADRB2, ADRB3, AGER, AGT, AGTR1, AGTR2, AGXT2, AHSG, AKR1B1, AKT1, ALB, ALDH2, ALOX12, ALOX15, ALOX15B, ALOX5, ALOX5AP, ANGPTL3, ANGPTL4, ANKS1B, ANXA5, APCS, APEX1, APLNR, APOA1, APOA2, APOA4, APOA5, APOB, APOC1, APOC2, APOC3, APOE, APOH, APOL1, APOM, APP, AR, ARG1, ARID5B, AS3MT, ATG16L1, ATG7, ATM, ATP2B1, BCL3, BDKRB2, BDNF, BECN1, BRAP, BSG, C3, CACNA1C, CAD, CALU, CAPG, CAPN10, CARD8, CASP1, CASR, CAT, CAV1, CBS, CCL1, CCL11, CCL17, CCL19, CCL2, CCL21, CCL22, CCL3, CCL5, CCR2, CCR3, CCR5, CCR7, CD14, CD36, CD40, CD40LG, CD59, CD68, CD81, CD86, CDH13, CDKAL1, CDKN1A, CDKN1B, CDKN1C, CDKN2A, CDKN2B, CEBPA, CEL, CETP, CFDP1, CFH, CHI3L1, CHIT1, CHRNA4, CHRNA5, CLU, CMA1, CNR1, COL1A2, COL4A1, COMT, COX8A, CP, CPB2, CPT2, CR1, CRP, CSF1, CSF2, CSF3, CST3, CTH, CTSS, CX3CL1, CX3CR1, CXCL10, CXCL12, CXCL16, CXCL9, CXCR2, CXCR3, CXCR4, CYBA, CYP19A1, CYP1A1, CYP26B1, CYP27B1, CYP2B6, CYP2C19, CYP2C8, CYP2C9, CYP2E1, CYP2J2, CYP3A5, CYP4F2, CYP7A1, CYSLTR1, DAB2IP, DBP, DCN, DDAH1, DDAH2, DHCR7, DMD, DPP4, DPP9, EBF1, EBI3, ECE1, ECE2, EDN1, EDNRA, EDNRB, EGF, EGFR, ELN, ENPP1, EPHX2, ESR1, ESR2, F11, F11R, F12, F13A1, F2, F2R, F3, F5, F7, FABP2, FABP3, FABP4, FABP5, FADS1, FADS2, FAS, FBN1, FBN2, FCGR2A, FCGR3A, FCGR3B, FGA, FGB, FGF2, FGF21, FGF23, FGFR1, FGFR4, FGG, FMO3, FN1, FOXO1, FTO, FUT3, FYN, GAS6, GATA2, GC, GCA, GCG, GCH1, GCK, GCKR, GCLM, GDF15, GH1, GHRL, GHSR, GJA4, GJA5, GLI2, GLO1, GNB3, GOSR2, GP1BA, GP6, GPX1, GPX4, GSR, GSTK1, GSTM1, GSTM2, GSTO1, GSTT1, GTF2H1, H6PD, HABP2, HAL, HAVCR1, HBP1, HDAC1, HDAC9, HDLBP, HFE, HGF, HGS, HHIPL1, HIF1A, HLA-A, HLA-B, HLA-C, HMGA1, HMGCR, HMOX1, HNF1A, HNF4A, HP, HPSE, HRH2, HSD11B1, HSPA1A, HSPA1B, ICAM1, ID3, IFNA1, IFNG, IGF1, IGF1R, IGF2, IGFBP1, IGFBP3, IGFBP7, IL10, IL13, IL15, IL17A, IL17F, IL18, IL18BP, IL1A, IL1B, IL1RN, IL2, IL23R, IL27, IL2RA, IL32, IL33, IL33R, IL38, IL4, IL6, IL6R, IL6ST, IL9, INS, INSIG2, INSR, IRAK1, IRAK4, IRF1, IRF5, IRS1, IRS2, ITGA2, ITGA2B, ITGAL, ITGB2, ITGB3, ITGB5, ITPR2, JAK2, JPH3, KALRN, KCNE2, KCNJ11, KCNMB1, KCTD15, KDM4A, KDR, KIF6, KL, KLF2, KLF5, KLK1, KNG1, LBP, LCAT, LDHA, LDLR, LDLRAP1, LEP, LEPR, LGALS3, LIPA, LIPC, LIPE, LIPG, LMNA, LMOD1, LPA, LPAR1, LPL, LRP1, LRP2, LRP5, LRP6, LRP8, LSAMP, LTA, LTA4H, LTB, LTB4R2, MAOA, MAPK1, MAPK7, MBL2, MBTPS1, MC4R, MEF2A, MEF2C, MEFV, MERTK, MFN2, MGP, MIA3, MIF, MLXIPL, MMP1, MMP10, MMP12, MMP13, MMP14, MMP2, MMP3, MMP7, MMP8, MMP9, MPO, MS4A1, MSR1, MSRA, MT-CYB, MT2A, MTAP, MTHFR, MTRR, MTTP, MYC, MYH15, MYH9, MYLK, NAMPT, NAT2, NCF1, NES, NFE2L2, NFKB1, NFKB2, NFKBIA, NGB, NINJ2, NISCH, NLRP3, NNMT, NOD1, NOD2, NOS1, NOS1AP, NOS2, NOS3, NOTCH3, NOX4, NPC1, NPC1L1, NPHS2, NPPA, NPPB, NPY, NQO1, NR1H3, NR1H4, NR1I2, NR3C1, NR3C2, NR4A2, NRG1, NT5E, OGG1, OLR1, ORMDL3, OSBPL1A, P2RY12, P2RY2, PALLD, PCSK1, PCSK9, PDCD4, PDE4D, PDGFA, PDGFB, PDGFC, PDGFD, PDZK1, PECAM1, PEMT, PF4, PHACTR1, PIK3CG, PIN1, PINX1, PITX2, PLA2G10, PLA2G2A, PLA2G7, PLAT, PLAU, PLG, PLIN2, PLTP, PNP, PNPLA2, PNPLA3, POMC, PON1, PON2, PON3, POSTN, POT1, PPARA, PPARD, PPARG, PPARGC1A, PPIA, PPP1R3B, PRKAA1, PRKAA2, PRKAB1, PRKCB, PROC, PROCR, PROS1, PRRX1, PSMA6, PSMD9, PSRC1, PTEN, PTGDS, PTGES, PTGIS, PTGS1, PTGS2, PTH, PTPN1, PTPN2, PTPN22, PTX3, PYCARD, RARB, RARRES2, RCBTB1, RELA, REN, RETN, RGS2, RGS7, RNF213, ROS1, RPSA, RUNX2, RXRA, RYR3, S100B, S1PR1, SAA1, SAA2, SAMD4A, SCAP, SCARB1, SDC4, SELE, SELENBP1, SELL, SELP, SELPLG, SEMA3E, SERPINA1, SERPINE1, SERPINF1, SFTPD, SH2B3, SHBG, SIRT1, SIRT2, SIRT3, SIRT6, SLC12A3, SLC17A4, SLC2A1, SLC2A6, SLC2A9, SLC6A4, SMAD3, SMARCA4, SMPD1, SNX19, SOAT1, SOAT2, SOCS1, SOCS3, SOD1, SOD2, SOD3, SORL1, SORT1, SOX6, SPP1, SREBF1, SREBF2, SSTR2, ST3GAL4, STAT1, STAT4, TBXA2R, TBXAS1, TCF21, TCF7L2, TCIRG1, TERT, TFAM, TFPI, TFPI2, TGFB1, TGFB2, THBD, THBS1, THBS4, TIMP3, TLR1, TLR2, TLR4, TLR6, TLR7, TLR9, TM6SF2, TMEM18, TNC, TNFRSF11A, TNFRSF11B, TNFRSF1A, TNFRSF1B, TNFRSF4, TNFRSF9, TNFSF11, TNFSF13B, TNFSF4, TNNT2, TP53, TPO, TRAF1, TREM1, TRIB3, TXN, TXNIP, TXNRD1, TXNRD2, UBE2Z, UCP1, UCP2, UMOD, USF1, UTRN, VAMP8, VCAM1, VDR, VEGFA, VKORC1, VLDLR, VTN, VWF, WDHD1, WNK1, WNT5A, WRN, WWTR1, XBP1, XDH, ZC3HC1, ZHX2, ZNF202

Column: JCMM-27-4155-s002.xlsx-overlaping_oridonin_against_ath-PPARG
Caption: pharmacology data, 38 intersectional genes of oridonin against atherosclerosis were retrieved (Figure 4B, Data **S2**)  Data S2  Click here for additional data file
Genes (37): AKT1, ALB, CAT, CDKN1A, EGF, EGFR, GCLM, GSR, HMOX1, IFNG, IL10, IL1B, IL2, IL6, KDR, MMP2, MMP9, MPO, MYC, NFE2L2, NFKB1, NFKBIA, NLRP3, NPY, NR1H3, PRKAA1, PTGS2, RELA, SLC2A1, SMAD3, SREBF1, STAT1, TGFB1, TNF, TNFSF11, TP53, TXN
